Paper: PMC12505478
Gene lists read by software from the paper's tables and supplementary files (Rummagene). Names were converted to human gene symbols, whatever the organism studied; row order is not kept.

Column: wjmh-43-908-s002.pdf-0-HFM1
Genes (6): FANCM M1AP MSH4 STAG3 TEX14 TEX15
